Gene lists read by software from the paper's tables and supplementary files (Rummagene). Names were converted to human gene symbols, whatever the organism studied; row order is not kept.

Genes (7): ADIPOR2 LRP5 ODF4 RPH3AL SLC35F3 TARBP1 ZNF79
Column: 1471-2164-14-51.pdf-5-Gene_involved; 1471-2164-14-51.nxml--Gene_involved
Caption: We validated the candidates by PCR (Figure 4; Additional file **2**)  Validation of the candidate deletionsIntergenicSLC35F3TARBP1ZNF79LRP5ADIPOR2-RPH3ALODF4

Paper: PMC3608957
